Paper: PMC3966963
Gene lists read by software from the paper's tables and supplementary files (Rummagene). Names were converted to human gene symbols, whatever the organism studied; row order is not kept.

Column: v1.xml-Table_1-Gene
Genes (6): CCL5, CCR3, CCR7, IL10, IL6, MMP9
